Gene lists read by software from the paper's tables and supplementary files (Rummagene). Names were converted to human gene symbols, whatever the organism studied; row order is not kept.

Genes (941): AADAT, ABCA1, ABCA13, ABCA8, ABCB10, ABCC3, ABCG2, ABHD17C, ABHD2, ABI3BP, ACKR3, ADAMTS14, ADAMTS5, ADAMTS6, ADAMTSL1, ADGRL2, ADHFE1, ADRB2, ADSS1, ADTRP, AFF3, AFG2A, AGPAT4, AHCYL2, AHI1, AKR1C1, AKR1C2, ALDH7A1, ALDOC, ALG10, ALYREF, AMIGO2, ANG, ANGPTL1, ANKRD13A, ANKRD42, ANLN, ANTXR1, ANXA3, AP1S3, APOBEC3B, ARHGAP11A, ARHGAP11B, ARHGAP18, ARHGAP19, ARHGAP29, ARHGDIA, ARHGEF6, ARL6IP6, ARPP19, AS3MT, ASCC3, ASF1B, ASPM, ATAD2, ATAD5, ATP23, ATP8B1, AURKA, AURKB, AVPI1, AZIN2, BAG1, BARD1, BDKRB2, BDNF, BHLHE41, BICC1, BID, BIRC3, BIRC5, BLM, BMP4, BMP6, BRCA1, BRCA2, BRINP1, BRIP1, BTN3A2, BUB1, BUB1B, C12orf57, C18orf54, C2CD5, C4orf46, C5, C5orf34, C5orf46, CA5B, CA9, CABLES1, CACYBP, CALM3, CASP2, CASP3, CASP6, CASP8AP2, CAT, CAV1, CAV2, CCBE1, CCDC14, CCDC15, CCDC18, CCDC34, CCDC68, CCDC88A, CCL2, CCL5, CCNA2, CCNB1, CCNB2, CCND3, CCNE2, CCNF, CCP110, CD180, CD274, CD38, CDC25A, CDC25B, CDC25C, CDC42EP3, CDC45, CDC6, CDC7, CDCA2, CDCA3, CDCA4, CDCA5, CDCA7L, CDCA8, CDH19, CDIN1, CDK1, CDK17, CDK2, CDK4, CDK5RAP2, CDKL1, CDKN2A, CDKN2C, CDKN3, CEMIP, CENPA, CENPE, CENPF, CENPH, CENPI, CENPK, CENPL, CENPM, CENPN, CENPO, CENPP, CENPQ, CENPU, CENPW, CEP128, CEP15, CEP152, CEP55, CEP57L1, CEP78, CEP85, CEP89, CEP97, CERS6, CFAP58, CHAC2, CHAF1A, CHAF1B, CHEK1, CHMP1B, CHRNA5, CIP2A, CIT, CKAP2, CKAP2L, CKS2, CLCF1, CLDN1, CLDN11, CLEC2B, CLN6, CLSPN, CMIP, CMKLR1, CMKLR2, CMPK2, CMSS1, CNN2, CNTLN, COBLL1, COMMD4, COPS3, COXFA4L2, CPA4, CPED1, CREM, CSE1L, CSF2, CSF3, CSGALNACT1, CSGALNACT2, CSPG4, CTH, CTPS2, CUL4B, CYB5A, CYB5R2, CYGB, CYP24A1, CYTH3, DAB2, DACT1, DBF4, DBF4B, DCK, DCLRE1A, DCLRE1B, DCTPP1, DDAH1, DDIAS, DDX11, DDX39A, DDX60, DDX60L, DEPDC1, DEPDC1B, DEPDC4, DGKH, DHCR24, DHFR, DIAPH3, DKK1, DLC1, DLG4, DLGAP5, DLX6, DMC1, DNA2, DNAJC9, DNER, DNMT1, DOCK4, DOP1B, DPY19L2, DRAM1, DSN1, DTL, DTYMK, DUSP14, DUSP4, DUT, E2F1, E2F7, E2F8, ECT2, EDA2R, EDEM1, EDN1, EDNRA, EEA1, EIF1AX, ELOVL6, ENOSF1, ENPP2, ENTPD3, EPB41L3, EPG5, EPSTI1, ERCC6L, EREG, ERFE, ERG, ERI1, ERI2, ERO1B, ESCO2, EVA1C, EXO1, EXOSC2, EXOSC8, EZR, F3, FABP5, FAF1, FAM111A, FAM111B, FAM167A, FANCA, FANCB, FANCD2, FANCI, FANK1, FARSB, FAS, FBL, FBN2, FBXL20, FBXO43, FBXO5, FEN1, FGF5, FGF7, FHIP1A, FIGN, FIGNL1, FIRRM, FKBP5, FLRT2, FN3KRP, FNIP2, FOXM1, GABARAPL1, GABARAPL2, GADD45A, GALNT1, GALNT15, GAS2L3, GBP1, GBP2, GBP5, GEN1, GGCT, GINS1, GINS2, GINS3, GINS4, GJC1, GK, GLYATL2, GMNN, GNB4, GNG11, GPAM, GPAT3, GPR161, GPR19, GPRC5A, GPSM2, GRB14, GREM1, GSTCD, GTSE1, GYPC, H1-1, H1-2, H1-3, H1-4, H1-5, H2AC11, H2AC12, H2AC13, H2AC14, H2AC15, H2AC16, H2AC17, H2AC21, H2AC4, H2AC8, H2AX, H2AZ1, H2BC11, H2BC12, H2BC13, H2BC14, H2BC17, H2BC18, H2BC3, H2BC5, H2BC9, H3C1, H3C10, H3C11, H3C13, H3C15, H3C2, H3C3, H3C4, H3C7, H3C8, H4C1, H4C11, H4C12, H4C13, H4C14, H4C15, H4C2, H4C3, H4C4, H4C5, H4C8, H4C9, H6PD, HACD4, HADH, HASPIN, HAUS6, HBP1, HELLS, HERC3, HERC6, HES1, HJURP, HLA-C, HLA-E, HLA-F, HMGB2, HMGB3, HMMR, HNRNPA0, HPD, HSD17B2, HSPA14, HSPA4L, HSPB8, ICAM1, ICMT, ID3, IFI27, IFIH1, IFIT3, IGFBP1, IGFBP4, IGFBP5, IL11, IL16, IL1R1, IL1RN, IL23A, IL31RA, IL32, IL33, IL36B, ILF3, INCENP, INHBA, INIP, INTS7, IPO9, IQGAP3, IRF1, ITGB3BP, ITGBL1, ITPR1, ITPR3, ITPRIP, JADE1, JADE2, JARID2, JPT1, KCNJ2, KCTD4, KDM7A, KIAA0586, KIF11, KIF14, KIF15, KIF18A, KIF18B, KIF20A, KIF20B, KIF22, KIF23, KIF24, KIF2C, KIF4A, KIFC1, KITLG, KLF6, KLHL2, KLHL24, KNL1, KNSTRN, KNTC1, KRT19, LAMA1, LAPTM5, LBH, LBR, LIG1, LIN9, LMNB1, LMO7, LNPK, LRIG3, LRP8, LRR1, LRRC40, LRRCC1, LY6K, LYPD3, MAD2L1, MAFF, MAFK, MAMLD1, MANEA, MAP3K8, MATN2, MBOAT1, MBOAT2, MCM10, MCM2, MCM3, MCM4, MCM5, MCM6, MCM7, MCM8, MCTP2, MCUB, ME3, MEDAG, MEF2D, MELK, MEST, METRNL, MFF, MFSD2A, MGME1, MIOS, MIS18A, MIS18BP1, MKI67, MLLT11, MMP13, MMS22L, MND1, MNS1, MOK, MRE11, MSC, MSH2, MSRB3, MTBP, MTFR2, MTHFD1, MUC13, MX1, MX2, MXI1, MYBL2, MYLK, MYO19, NAA15, NCAPD2, NCAPG, NCAPG2, NCAPH, NCAPH2, NCOA7, NDC1, NDC80, NDE1, NDNF, NDRG1, NEFM, NEIL3, NEMP1, NET1, NF2, NFASC, NHLRC3, NIBAN1, NID2, NLN, NOS1, NPTX2, NQO2, NR1D1, NR4A1, NR4A2, NR4A3, NREP, NRG1, NRM, NSD2, NSMCE4A, NTF3, NUF2, NUP107, NUP155, NUP160, NUP188, NUP43, NUP85, NUP93, NUSAP1, OAS2, OAS3, OBI1, OGG1, OIP5, OLFML2B, ORC1, ORC6, OSBPL3, OSMR, OSR1, OTUD3, P4HA3, PABPC4, PAK1, PALLD, PALM2AKAP2, PALMD, PAM, PAQR5, PARP1, PARP12, PARP2, PAWR, PBK, PBX1, PCBP3, PCLAF, PCNA, PDCD1LG2, PDE1C, PDE4B, PDE4D, PDE5A, PDE7B, PDK3, PDK4, PDLIM1, PDSS1, PER2, PER3, PFAS, PGF, PHF19, PHTF2, PID1, PIM2, PLA2G4A, PLCB4, PLCE1, PLCL2, PLEKHA2, PLK1, PLK2, PLK4, PLPP4, PLPPR2, PLXNA4, PM20D2, PMCH, PMEPA1, PNPLA2, POC1A, POLA1, POLA2, POLD3, POLE, POLE2, POLH, POLQ, POLR1E, POLR1F, PORCN, PPA1, PPARGC1A, PPIL1, PPP4R4, PRC1, PRDM1, PRELP, PREX1, PRIM1, PRIM2, PRKDC, PRPS1, PRPS2, PRR11, PRR16, PSIP1, PSMC3IP, PSRC1, PTCH1, PTGES, PTGS1, PTHLH, PTPN22, PTPRE, QPCTL, RAB13, RAB27B, RACGAP1, RAD18, RAD21, RAD51, RAD51AP1, RAD51C, RAD54B, RAD54L, RADX, RANBP1, RANGAP1, RAP1GDS1, RAP2B, RASD1, RASD2, RASL11A, RASSF8, RB1CC1, RBBP8, RBL1, RCAN1, RCAN2, RCC2, RFC1, RFC2, RFC3, RFC4, RFC5, RFWD3, RGS20, RGS4, RHNO1, RILPL2, RIPK2, RMI1, RMI2, RNASEH2A, RNF128, ROR1, RORA, RPA1, RPA3, RPL39L, RRAS2, RRM1, RRM2, RSAD2, RSPO2, RTKN2, RUMY1, RUMY2, RUMY3, RUMY4, RUNX2, RUNX3, RXFP1, SACK1D, SAMD5, SAMD9L, SAMHD1, SANBR, SAP30, SARAF, SASS6, SAT1, SATB2, SCD, SCFD2, SCLT1, SCN3A, SCX, SDC1, SDC2, SERINC5, SERPINA9, SERTAD2, SFRP1, SFRP2, SFRP4, SGIP1, SGO1, SGO2, SH3PXD2A, SHCBP1, SHROOM3, SIGMAR1, SIK2, SIX1, SKA1, SKA2, SKA3, SKP2, SLAMF9, SLC14A1, SLC16A4, SLC19A1, SLC19A2, SLC1A1, SLC1A3, SLC25A19, SLC25A24, SLC25A40, SLC29A1, SLC2A5, SLC38A1, SLC39A8, SLC3A2, SLC6A15, SLC6A6, SLC7A11, SLC7A14, SLC7A2, SLC7A5, SLC7A8, SLC9A9, SLF1, SLF2, SLFN13, SMAD3, SMC1A, SMC2, SMC4, SMC6, SMOC1, SMOX, SNAI1, SNAI2, SNRPA, SNTB1, SNX33, SNX7, SOX4, SOX5, SPAG5, SPATS2L, SPC24, SPC25, SPDL1, SPIN4, SPRY3, SRFBP1, SRP9, SRR, SRSF7, SSR4, SSX2IP, STAT4, STIL, STMN1, STOM, STPG1, STXBP6, SUPT16H, SUSD6, SUV39H1, SUV39H2, SYNE2, SYNPO, TACC3, TAGLN, TBC1D2, TCF19, TCP11L2, TENT5A, TFDP1, TFPI2, THOC3, THSD4, THY1, TIFA, TIMELESS, TIMM8A, TIPIN, TJP2, TK1, TLR2, TMEM106C, TMEM107, TMEM109, TMEM131L, TMEM158, TMEM91, TMEM97, TMPO, TMSB4X, TNFAIP2, TNFAIP3, TNFAIP8, TNFRSF11B, TNFSF13B, TOM1, TOP2A, TOPBP1, TOX, TPCN1, TPRA1, TPX2, TRAF1, TRAIP, TRIB2, TRIM24, TRIM59, TRIP13, TRMU, TRPA1, TRPV4, TSKU, TSN, TSPAN31, TSPYL2, TTC39C, TTF2, TTK, TUBB6, TYMS, UACA, UBE2T, UBR7, UCHL5, UCP2, UHRF1, USP1, USP18, VANGL1, VGLL3, VRK1, WDHD1, WDR5, WDR76, WEE1, WFDC10B, WIPI1, WNT5A, XAF1, XRCC2, XRCC3, YEATS4, YPEL3, YWHAH, ZC3H12C, ZGRF1, ZHX1, ZNF367, ZNF486, ZNF492, ZNF670, ZNF680, ZNF730, ZNF85, ZWILCH, ZWINT
Column: DataSheet1.xlsx-Eug100-reversed_genes-Gene_Symbol

Genes (816): AADAT, ABCA1, ABCA8, ABCB10, ABCC3, ABCG2, ABHD17C, ABHD2, ABI3BP, ACKR3, ADAMTS14, ADAMTS5, ADAMTS6, ADGRL2, ADHFE1, ADRB2, ADSS1, AFF3, AFG2A, AHCYL2, AHI1, AKR1C1, AKR1C2, ALDOC, ALG10, ALYREF, ANGPTL1, ANKRD13A, ANKRD42, ANLN, ANTXR1, ANXA3, AP1S3, APOBEC3B, ARHGAP11A, ARHGAP11B, ARHGAP18, ARHGAP19, ARHGAP29, ARHGDIA, ARL6IP6, AS3MT, ASCC3, ASF1B, ASPM, ATAD2, ATAD5, ATP23, ATP8B1, AURKB, AVPI1, AZIN2, BAG1, BARD1, BDKRB2, BDNF, BHLHE41, BICC1, BID, BIRC3, BIRC5, BLM, BMP4, BMP6, BRCA1, BRCA2, BRIP1, BTN3A2, BUB1, BUB1B, C12orf57, C18orf54, C4orf46, C5orf34, C5orf46, CA5B, CA9, CABLES1, CACYBP, CALM3, CASP2, CASP3, CASP8AP2, CAT, CAV1, CAV2, CCBE1, CCDC14, CCDC15, CCDC34, CCDC68, CCDC88A, CCL2, CCL5, CCNA2, CCNB2, CCNE2, CCNF, CCP110, CD180, CD274, CD38, CDC25A, CDC25B, CDC25C, CDC42EP3, CDC45, CDC6, CDC7, CDCA3, CDCA4, CDCA5, CDCA7L, CDCA8, CDH19, CDK1, CDK17, CDK2, CDK4, CDK5RAP2, CDKL1, CDKN2A, CDKN2C, CDKN3, CEMIP, CENPA, CENPE, CENPF, CENPH, CENPI, CENPK, CENPL, CENPM, CENPN, CENPO, CENPP, CENPQ, CENPU, CENPW, CEP128, CEP152, CEP55, CEP57L1, CEP78, CEP85, CERS6, CHAC2, CHAF1A, CHAF1B, CHEK1, CHMP1B, CHRNA5, CIP2A, CIT, CKAP2, CKAP2L, CKS2, CLCF1, CLDN1, CLDN11, CLEC2B, CLN6, CLSPN, CMIP, CMKLR1, CMKLR2, CMPK2, CNN2, CNTLN, COBLL1, COXFA4L2, CPA4, CPED1, CREM, CSE1L, CSF2, CSF3, CSGALNACT1, CSGALNACT2, CSPG4, CTH, CUL4B, CYB5A, CYB5R2, CYGB, CYP24A1, CYTH3, DACT1, DBF4, DCK, DCLRE1A, DCLRE1B, DCTPP1, DDAH1, DDIAS, DDX11, DDX60, DDX60L, DEPDC1, DEPDC1B, DGKH, DHFR, DIAPH3, DKK1, DLG4, DLGAP5, DLX6, DMC1, DNA2, DNAJC9, DNER, DNMT1, DOCK4, DPY19L2, DRAM1, DSN1, DTL, DTYMK, DUSP4, DUT, E2F1, E2F7, E2F8, ECT2, EDA2R, EDN1, EDNRA, EEA1, ELOVL6, ENOSF1, ENPP2, ENTPD3, EPB41L3, EPG5, EPSTI1, EREG, ERFE, ERG, ERI1, ERI2, ERO1B, ESCO2, EVA1C, EXO1, EXOSC8, F3, FABP5, FAF1, FAM111A, FAM111B, FANCA, FANCB, FANCD2, FANCI, FANK1, FARSB, FAS, FBL, FBN2, FBXO43, FBXO5, FEN1, FGF5, FGF7, FHIP1A, FIGNL1, FIRRM, FKBP5, FLRT2, FN3KRP, FNIP2, FOXM1, GABARAPL1, GABARAPL2, GADD45A, GALNT1, GALNT15, GAS2L3, GBP1, GBP2, GBP5, GEN1, GGCT, GINS1, GINS2, GINS3, GJC1, GK, GLYATL2, GMNN, GNB4, GNG11, GPAM, GPAT3, GPR161, GPR19, GPSM2, GRB14, GREM1, GSTCD, GTSE1, GYPC, H1-1, H1-2, H1-3, H1-4, H1-5, H2AC11, H2AC12, H2AC13, H2AC14, H2AC15, H2AC16, H2AC17, H2AC21, H2AC4, H2AC8, H2AX, H2AZ1, H2BC11, H2BC12, H2BC13, H2BC14, H2BC17, H2BC18, H2BC3, H2BC5, H2BC9, H3C1, H3C10, H3C11, H3C13, H3C15, H3C2, H3C3, H3C4, H3C7, H3C8, H4C1, H4C11, H4C12, H4C13, H4C14, H4C15, H4C2, H4C3, H4C4, H4C5, H4C8, H4C9, H6PD, HACD4, HADH, HASPIN, HAUS6, HELLS, HERC3, HERC6, HJURP, HLA-F, HMGB2, HMMR, HPD, HSD17B2, HSPA14, HSPA4L, HSPB8, ICAM1, ICMT, ID3, IFI27, IFIH1, IFIT3, IGFBP1, IGFBP4, IGFBP5, IL11, IL16, IL1R1, IL1RN, IL23A, IL31RA, IL32, IL33, ILF3, INCENP, INHBA, INTS7, IPO9, IQGAP3, IRF1, ITGB3BP, ITGBL1, ITPR1, ITPRIP, JADE1, JADE2, JARID2, JPT1, KCNJ2, KCTD4, KDM7A, KIF11, KIF14, KIF15, KIF18A, KIF18B, KIF20A, KIF20B, KIF22, KIF23, KIF24, KIF2C, KIF4A, KIFC1, KITLG, KLF6, KLHL2, KLHL24, KNL1, KNTC1, KRT19, LAMA1, LAPTM5, LBH, LBR, LIN9, LMNB1, LNPK, LRIG3, LRP8, LRR1, LRRCC1, LY6K, MAD2L1, MAFF, MAFK, MAMLD1, MAP3K8, MATN2, MBOAT1, MBOAT2, MCM10, MCM2, MCM3, MCM4, MCM5, MCM6, MCM7, MCM8, MCTP2, MCUB, ME3, MEDAG, MEF2D, MELK, MEST, METRNL, MFF, MFSD2A, MGME1, MIS18A, MIS18BP1, MKI67, MLLT11, MMP13, MMS22L, MND1, MNS1, MOK, MRE11, MSC, MSH2, MTBP, MTFR2, MTHFD1, MUC13, MX1, MX2, MXI1, MYBL2, MYLK, MYO19, NCAPG, NCAPG2, NCAPH, NCAPH2, NCOA7, NDC1, NDC80, NDE1, NDRG1, NEFM, NEIL3, NEMP1, NHLRC3, NIBAN1, NID2, NPTX2, NQO2, NR1D1, NR4A2, NREP, NRG1, NRM, NSD2, NSMCE4A, NTF3, NUF2, NUP107, NUP155, NUP43, NUP85, NUSAP1, OAS2, OAS3, OBI1, OGG1, ORC1, ORC6, OSBPL3, OSMR, OSR1, OTUD3, PALLD, PALM2AKAP2, PALMD, PAM, PAQR5, PARP1, PARP12, PARP2, PAWR, PBK, PBX1, PCBP3, PCLAF, PCNA, PDCD1LG2, PDE1C, PDE4B, PDE4D, PDE5A, PDE7B, PDK3, PDK4, PDLIM1, PDSS1, PER2, PER3, PFAS, PGF, PHF19, PID1, PIM2, PLA2G4A, PLCB4, PLCE1, PLCL2, PLEKHA2, PLK1, PLK2, PLK4, PLPP4, PLPPR2, PLXNA4, PM20D2, PMEPA1, POLA1, POLA2, POLD3, POLE, POLE2, POLH, POLQ, POLR1E, PORCN, PPA1, PPARGC1A, PPP4R4, PRC1, PRDM1, PRELP, PREX1, PRIM1, PRIM2, PRPS1, PRPS2, PRR11, PRR16, PSIP1, PSMC3IP, PTCH1, PTGES, PTGS1, PTHLH, PTPN22, PTPRE, QPCTL, RAB27B, RACGAP1, RAD18, RAD51, RAD51AP1, RAD51C, RAD54B, RAD54L, RADX, RANBP1, RANGAP1, RAP1GDS1, RASD1, RASD2, RASL11A, RASSF8, RBBP8, RBL1, RCAN1, RCAN2, RCC2, RFC2, RFC3, RFC4, RFC5, RFWD3, RGS20, RGS4, RILPL2, RMI1, RNASEH2A, ROR1, RORA, RPA1, RPA3, RPL39L, RRAS2, RRM1, RRM2, RSAD2, RSPO2, RTKN2, RUMY1, RUMY2, RUMY3, RUMY4, RUNX2, RUNX3, RXFP1, SACK1D, SAMD5, SAMD9L, SAMHD1, SAP30, SARAF, SASS6, SATB2, SCD, SCFD2, SCLT1, SCN3A, SCX, SDC1, SDC2, SERINC5, SERPINA9, SERTAD2, SFRP1, SFRP2, SFRP4, SGIP1, SGO1, SGO2, SH3PXD2A, SHCBP1, SIGMAR1, SIK2, SIX1, SKA1, SKA2, SKA3, SKP2, SLAMF9, SLC14A1, SLC16A4, SLC19A1, SLC19A2, SLC1A1, SLC1A3, SLC25A19, SLC25A24, SLC25A40, SLC29A1, SLC38A1, SLC3A2, SLC6A15, SLC6A6, SLC7A11, SLC7A14, SLC7A2, SLC7A5, SLC7A8, SLC9A9, SLF1, SLFN13, SMAD3, SMC1A, SMC2, SMC4, SMC6, SMOC1, SMOX, SNAI1, SNAI2, SNRPA, SNTB1, SNX33, SOX4, SOX5, SPAG5, SPATS2L, SPC24, SPC25, SPDL1, SPIN4, SRSF7, STAT4, STIL, STMN1, STOM, STPG1, STXBP6, SUPT16H, SUSD6, SUV39H1, SUV39H2, SYNPO, TACC3, TAGLN, TBC1D2, TCF19, TCP11L2, TENT5A, TFDP1, TFPI2, THSD4, THY1, TIFA, TIMELESS, TIPIN, TJP2, TK1, TLR2, TMEM106C, TMEM107, TMEM109, TMEM131L, TMEM158, TMEM91, TMEM97, TMPO, TMSB4X, TNFAIP2, TNFAIP3, TNFAIP8, TNFRSF11B, TNFSF13B, TOM1, TOP2A, TOPBP1, TOX, TPCN1, TPRA1, TPX2, TRAF1, TRAIP, TRIB2, TRIM59, TRIP13, TRMU, TRPA1, TRPV4, TSKU, TSPYL2, TTF2, TTK, TYMS, UACA, UBE2T, UBR7, UCP2, UHRF1, USP1, USP18, VGLL3, VRK1, WDHD1, WDR76, WEE1, WIPI1, WNT5A, XAF1, XRCC2, XRCC3, YEATS4, YPEL3, YWHAH, ZGRF1, ZNF367, ZNF486, ZNF492, ZNF670, ZNF680, ZNF730, ZNF85, ZWILCH, ZWINT
Column: DataSheet1.xlsx-Commonly_reversed_genes2-Gene_Symbol

Paper: PMC13557964 (part 2 of 2)
